Paper: PMC7852457
Gene lists read by software from the paper's tables and supplementary files (Rummagene). Names were converted to human gene symbols, whatever the organism studied; row order is not kept.

Column: JEM_20201795_TableS2.docx-0-Gene
Caption: differentially expressed after SCI, 197 of them showed directional expression patterns with SCI severity (**Table S2**)  lists the 197 genes whose expression changes in an SCI severity–dependent manner  Click here for additional data file
Genes (171): AFAP1 ESYT1 HSPG2 UGCG EEIG1 OLFM4 PPP1R1A CACNA1I CARD6 PTGS2 UBASH3A CCM2L CRLF1 SERPINA2 SAP30 LHFPL6 EEF1A1 ARG1 MAOA GADD45A CCDC88C LRRC70 EFNA1 SCN9A CGAS IGSF9B CRISP3 ANO10 C3AR1 AKAP11 CXCL10 SCPEP1 CHPT1 ADAMTS3 KLHDC7A FCRL6 KLRD1 DACH1 METTL9 SPN GABRR2 CTSW RNASE1 LIN7A IL1R2 HPGD TMEM176A DEPDC7 UPB1 PPP1R16B SCART1 MS4A4A ASPH PRSS33 C8orf88 FBXL16 OLR1 SARDH AREG ARL10 ABTB3 CLEC6A ERFE S1PR5 SLC9D1 PJVK MLLT6 GYG1 HP OLFM1 MYBPH CAMP ATG9B TIMP1 S100P LILRB4 TMIE OR52W1 TPST1 MAP2K6 UTRN PDSS1 COLGALT2 CELSR1 CDKL5 SAMSN1 SPOCK2 UBE2J1 PRTN3 SLCO4A1 OSBPL1A IFITM3 KCNA6 BCL2A1 PDGFRB GZMH RNASE4 ARMC12 MYCBPAP KBTBD7 GFRA2 MCEMP1 HTATIP2 CD74 PLP2 NUP210 PASK ATP10A TCN1 KCNG2 ALDH1A2 RABGEF1 CTSF SNX3 DRAM1 ALKAL2 PTX3 BCL9L JPT1 KL PCOLCE2 AHNAK2 LDHA KNG1 SLC25A23 ASB2 KCNE1 IL18RAP LGR6 MMP8 MYO6 LTB4R ZNF703 FOLR3 AXIN2 NEDD4 SLC38A11 TTC8 CD6 STBD1 ITGA9 LRRN3 FKBP5 HMGB2 RPGRIP1L MSRB2 FRMD4B KDF1 PLB1 SLC25A24 GLB1L2 CRISP2 HLA-DPB1 RFX7 FMN1 DCANP1 EVL NANS FCER1G RNF125 DHRS9 GPR160 SDHAF3 MILR1 RNF217 LCN2 SYCP2 ANKRD34B ATP6V0E2 TMIGD3 PPARG
